Paper: PMC11825371
Source: Rummagene, which extracts columns of genes from supplementary tables. Genes are given as human symbols even where the study used another organism, and not in the table's order.

Column: 41587_2024_2182_MOESM2_ESM.xlsx-Supplementary_Table_1-Unnamed_1; 41587_2024_2182_MOESM2_ESM.xlsx-Supplementary_Table_6-Unnamed_1; 41587_2024_2182_MOESM2_ESM.xlsx-Supplementary_Table_7-Unnamed_1
Genes (10): CTCF ETS1 FOXP3 IRF1 IRF4 MYC REST RUNX1 SPI1 STAT1

Column: 41587_2024_2182_MOESM2_ESM.xlsx-Supplementary_Table_4-Unnamed_1
Genes (34): ATF2 ATF3 BACH1 CEBPB CREB1 CTCF E2F6 EGR1 GABPA JUND MAFK MAX MXI1 MYC NANOG NRF1 POU5F1 PRDM14 REST RFX5 RXRA SMAD2 SP1 SP2 SP4 SRF TBP TCF12 TEAD4 TF USF1 USF2 YY1 ZNF143

Column: 41587_2024_2182_MOESM2_ESM.xlsx-Supplementary_Table_8-Unnamed_1
Genes (9): ELK1 GATA3 JUN MAF NFATC3 NFKB1 STAT3 STAT6 TF
